Paper: PMC4315415
Gene lists read by software from the paper's tables and supplementary files (Rummagene). Names were converted to human gene symbols, whatever the organism studied; row order is not kept.

Column: pone.0118099.s013.doc-0-Gene_symbol
Caption: let-7a-2–3p expressers. The full list of differential genes can be found in supplementary materials (**S4 Table**)  Differentially expressed genes according to low mir-188–5p expression.(DOC)  Click here for additional data file
Genes (29): TPBG, MGST1, LGALS3BP, QPCT, AMMECR1, CA2, SLAIN1, JCHAIN, ZNF662, CLMB, RHD, SLC18B1, PYGM, NRN1L, EDA2R, GARIN1A, EPHB4, F8A1, HMGN5, ZNF502, SPACA9, TMEM51, TAS2R41, GPR141, BAIAP2, FOSB, PON2, PIP5K1B, GIMAP6
